Paper: PMC8774913
Source: Rummagene, which extracts columns of genes from supplementary tables. Genes are given as human symbols even where the study used another organism, and not in the table's order.

Column: entropy-24-00048.nxml--Function_Name
Caption: each test, and the optimal value corresponding to the fitness function is shown in **Table 2**  Test resultsPSOF1F2F3F4F5F6
Genes (5): ATP5PF F3 F5 PIPOX F2
